Paper: PMC13578252
Source: Rummagene, which extracts columns of genes from supplementary tables. Genes are given as human symbols even where the study used another organism, and not in the table's order.

Column: 41598_2026_63715_MOESM1_ESM.pdf-0-Primer
Genes (5): STAT3, NLRP3, IL6, JAK2, GAPDH
